Gene lists read by software from the paper's tables and supplementary files (Rummagene). Names were converted to human gene symbols, whatever the organism studied; row order is not kept.

Genes (24): BAP1, BRAF, CDK12, CDKN2A, DDX3X, ERBB2, FBXW7, KIT, KRAS, MSH6, NF1, NFE2L2, NOTCH1, NT5C2, PALB2, PIK3CA, PTCH1, PTEN, RB1, RET, STAT3, TERT, TP53, TSC2
Column: 41598_2021_208_MOESM1_ESM.xlsx-Supp_T1-Unnamed_2; 41598_2021_Article_208.nxml--Genes
Caption: variants (missense, frameshift, nonsense, in-frame, and splice mutations) identified is presented in Supplementary Table **S1**  Supplementary Information

Paper: PMC8523676
